Paper: PMC10761049
Gene lists read by software from the paper's tables and supplementary files (Rummagene). Names were converted to human gene symbols, whatever the organism studied; row order is not kept.

Column: KEPI_A_2299044_SM5956.xlsx-Supplemental_Table_S2-Supplemental_Table_S2_The_top_30_DMCs_with_the_lowest_β_values_in_blood_cells
Caption: Supplemental Table S2.xlsx  Click here for additional data file
Genes (24): AKR1B1 CHST2 DNM2 FOXI3 GALNT12 GNB4 HK1 LRRC10B MAP9 MIXL1 NHSL3 NXPE3 PRDM2 RNF135 SLC25A39 SLC35D3 SLC8A3 SNX32 SPACA6 SPMIP8 SPOCK2 TSC22D1 VIM ZNF426

Column: KEPI_A_2299044_SM5954.xlsx-Supplemental_Table_S1-Unnamed_1
Caption: Supplemental Table S1.xlsx  Click here for additional data file
Genes (484): ABR ACACB ACP1 ACSL5 ACTN2 ADCY5 AEBP1 AKR1B1 ALDH1A2 ALDH1L2 ALPL ALX3 ALX4 AMBRA1 AMN ANK1 ANKMY1 ANKRD11 ANKRD28 ANKRD45 APC APOL3 ARAP1 ARB2A ARHGAP10 ARID1A ARL10 ARL4C ARL5C ARPC1B ASCL2 ATL1 ATP2B4 ATP4A AURKB B4GALNT1 BARHL2 BBX BCL11B BEND4 BEST4 BMP4 BNC1 BOLL BRINP3 C1QL3 C1S C2CD4D C2orf81 C5orf52 CACNA1B CALN1 CATSPERG CCDC13 CCDC177 CCDC181 CCND2 CD276 CD81 CDH4 CDKL2 CDKN2A CDKN3 CELF2 CELSR3 CFAP161 CFAP52 CFAP90 CFTR CHST2 CILP2 CLCN1 CLDN10 CLDN11 CLDN5 CLK1 CMBL CMTM6 CNIH3 COL20A1 COL2A1 COL7A1 CPAMD8 CPE CPEB1 CPEB4 CPLX2 CR1L CRACDL CRISPLD1 CRTC1 CRYGD CSK CSRP1 CXXC5 CYB5R2 DAB2IP DAW1 DDX25 DDX6 DKK3 DLEC1 DLG4 DLX5 DMRTA2 DNAH10 DNAI3 DNAJA4 DNAJB4 DNM2 DNM3 DOCK2 DRC2 DSC3 DSE DST DUOX1 DUOXA2 E2F8 EBF4 ECEL1 EFCAB10 EFNB2 EGR4 EHBP1L1 EIF4E3 ELAPOR1 ELFN2 EMX1 ENTPD3 EPHA4 EPHX3 EPSTI1 EVX1 F2R FABP5 FAM13A FAM43A FAR1 FARP1 FAS FBXO43 FLOT1 FNDC3A FOXB1 FOXD4 FOXE1 FOXI3 FUZ GALNT12 GALNT14 GAREM2 GBP4 GGPS1 GJA1 GLB1L2 GMDS GNA14 GNB4 GNG7 GPR150 GPR85 GPRASP1 GPRASP3 GREM1 GRHL2 GSTM2 GSTP1 H1-3 H2AC11 H2AC13 H2AC14 H2AC25 H2BC18 H2BC26 H2BC9 H3C12 H3C2 H3C8 H4C6 HDAC7 HK1 HLA-G HOXA1 HOXA10 HOXA13 HOXA9 HOXB4 HOXD1 HOXD13 HSPA1A HSPA2 ICAM1 IDUA IGF1R IL12RB2 IL21R ILDR1 ILDR2 INA INPP1 INPP4B INSC INSM2 IRAK3 IRF4 ITGA4 ITPRIPL1 JPH4 JSRP1 KATNAL2 KCNA3 KCNB2 KCNC4 KCNK12 KCNQ2 KCNQ3 KCNS2 KCTD12 KCTD19 KIF15 KLF13 KLF8 KLRG2 KMT2E L3MBTL3 LAMA5 LAMC2 LDHB LDLRAD2 LIMD2 LIN28B LIPE LMO3 LOC728392 LOXL3 LPAR2 LRRC10B LRRC34 LRRC36 LRRC43 LRRFIP1 LRRN1 LTK MAEA MAP9 MAST1 MAT2B MATK MAX MAZ MCF2L2 MELTF MGA MGARP MICAL1 MIDEAS MIXL1 MLF1 MPZ MT1E MT1F MT1X MTCL3 MTHFD2 MTHFS MYADM MYO18A MYO1D N4BP3 NAPEPLD NCK2 NDNF NEFH NETO2 NEUROD1 NEUROG2 NFATC1 NFATC4 NFIC NHERF2 NHSL3 NID1 NKX2-4 NKX3-2 NKX6-2 NMNAT2 NPPB NPR3 NPY NR2E1 NRN1 NRP2 NSD1 NTF3 NXPE3 ODAD2 OSR2 OTX1 OVOL1 P3H2 PACS2 PAQR8 PBX4 PCDHGA4 PCSK1 PDE4B PDGFD PFKP PHOX2A PIGV PIK3R1 PKD2L2 PLEC PLEKHA2 PLEKHB1 PLEKHH3 PLTP POFUT2 POLR1A POU3F1 POU4F1 PPFIA3 PPP1R14A PPP1R36 PPP1R9B PPP2R5C PRDM14 PRDM2 PRDM8 PRKCB PSEN2 PTGER4 PTPN13 PTPN18 PTPRN2 PXDN PYY RAB3C RARA RASGEF1A RASGRF2 RASL11B RASSF10 REM2 RGS12 RIMKLA RIMS2 RNF135 RPLP1 RPRM RRM2 RSPH4A RTP4 RUNX2 RUNX3 RYR2 S100A8 S1PR1 SACK1F SALL3 SDK1 SECTM1 SEMA3B SEMA4A SEMA4B SGIP1 SIM1 SIX1 SIX2 SIX3 SIX4 SLC10A4 SLC16A14 SLC25A36 SLC25A39 SLC35D3 SLC35F1 SLC38A10 SLC6A7 SLC7A14 SLC8A1 SLC8A3 SLCO4C1 SLX1A SMAD6 SNX32 SOX30 SPACA6 SPAG6 SPARC SPATA13 SPHK2 SPINT2 SPMIP8 SPOCK2 SPRED3 SPRY4 SRPK2 SRY ST8SIA3 ST8SIA6 STEAP4 STRN3 SUSD4 SV2A SYCE1L SYN2 SYNPO2L SYT1 TACC2 TAF4B TAFA1 TAMALIN TBR1 TBX15 TBX4 TCF4 TDRD10 TFAP2E TFR2 THAP4 TLX2 TMEM130 TMEM145 TMEM178A TMEM240 TNFSF13B TNS1 TPD52 TPD52L2 TPPP TRAP1 TRIL TRIM72 TSC22D1 TTC28 TTI2 TTLL10 ULBP1 USP44 VASH2 VAV3 VAX1 VIM VIPR2 VPS35L VWA3B WIPF1 WIPF3 WNT1 XKR6 YBEY ZBTB8B ZC3H3 ZDBF2 ZEB2 ZFP3 ZFP30 ZFP64 ZFP82 ZIC1 ZIC2 ZIC4 ZNF132 ZNF141 ZNF154 ZNF233 ZNF280B ZNF354C ZNF426 ZNF430 ZNF483 ZNF521 ZNF529 ZNF611 ZNF701 ZNF738 ZNF783 ZNF805 ZNF85 ZNF91 ZPBP ZSCAN23
